Paper: PMC3970566
Gene lists read by software from the paper's tables and supplementary files (Rummagene). Names were converted to human gene symbols, whatever the organism studied; row order is not kept.

Column: supp_ket413_rhe-13-0410-File013.docx-0-Gene_Symbol
Caption: Supplementary Data
Genes (29): AFP, ANGPT2, APOA1, APOC3, B2M, BDNF, CD40LG, CKB, F7, FABP3, GH1, GOT1, IGFBP1, IL10, IL18, IL1RN, IL2RA, IL6, LEP, MB, MIF, MMP3, MUC16, SELE, SERPINE1, THPO, TIMP1, VCAM1, VWF
